Paper: PMC6204851
Gene lists read by software from the paper's tables and supplementary files (Rummagene). Names were converted to human gene symbols, whatever the organism studied; row order is not kept.

Column: ijn-13-6735.nxml--Gene_murine
Caption: USA BAX, BIM, and PUMA (Bioneer, Seoul, South Korea) gene fragments are listed in **Table 1**  List of primer sequences used for Q-PCR and RT-PCRTLR1TLR2TLR3TLR4TLR5TLR6TLR7TLR8TLR9TLR11TLR12TLR13TIRBIMPUMABAXGAPDH
Genes (13): TLR5, BBC3, TLR1, TLR2, TLR4, TLR7, GAPDH, BAX, TLR3, BCL2L11, TLR8, TLR9, TLR6
